Paper: PMC6522523
Source: Rummagene, which extracts columns of genes from supplementary tables. Genes are given as human symbols even where the study used another organism, and not in the table's order.

Column: 41419_2019_1611_MOESM1_ESM.docx-0-Gene_Name
Caption: were identified with spectroscopic analysis and their purity was confirmed via elemental analysis (see **supplementary information**)  Suppl. Information
Genes (27): HDAC5 SPRY1 IL6 EGF PPP2R1A H3C10 IL2RB JUN BIRC3 COL4A5 DNMT1 NGF NPM1 PLA2G4E FST ATM PLA2G10 NGFR BAMBI RELA SPP1 BMP8A PLA2G4C PAK5 COL4A3 LTBP1 IGFBP3

Column: 41419_2019_1611_MOESM1_ESM.docx-1-Gene_Name
Caption: were identified with spectroscopic analysis and their purity was confirmed via elemental analysis (see **supplementary information**)  Suppl. Information
Genes (30): HELLS CDK4 BRAF MDC1 GRIN2A CC2D1B IL13RA2 CREB5 LEP CCND2 MAPK9 DKK2 CDKN2C GATA1 TFDP1 FUBP1 MAPK1 FOS PRMT8 SUV39H2 BMP8A THBS4 RNF43 SIX1 TNN WNT10B HNF1A PTCH1 CREB3L4 PPP2CB

Column: 41419_2019_1611_MOESM1_ESM.docx-2-Gene_Name
Caption: were identified with spectroscopic analysis and their purity was confirmed via elemental analysis (see **supplementary information**)  Suppl. Information
Genes (16): AKT3 CREB3L4 DDIT4 CREB5 IL3 MAPK3 THBS4 TNN KRAS CCND2 MAPK1 KITLG GNG7 CDK4 EIF4EBP1 RELN

Column: 41419_2019_1611_MOESM1_ESM.docx-3-Primers
Caption: were identified with spectroscopic analysis and their purity was confirmed via elemental analysis (see **supplementary information**)  Suppl. Information
Genes (7): FOS MYC ID2 DKK2 B2M AXIN2 FGF9
